Paper: PMC12604188
Gene lists read by software from the paper's tables and supplementary files (Rummagene). Names were converted to human gene symbols, whatever the organism studied; row order is not kept.

Column: 12917_2025_Article_5103.nxml-Table_2-Gene_Symbol
Genes (16): CCNA2, ANLN, CENPF, CDCA3, PRIMA1, NEK2, APOA5, ASPM, TPX2, NUSAP1, NR0B1, ESM1, GRM8, TOP2A, PRC1, CDC20

Column: 12917_2025_Article_5103.nxml-Table_3-setSize
Genes (28): CDCA2, CLSPN, NCAPG, ASPM, KIF11, KNL1, KIF20A, KIF22, RACGAP1, PRC1, ESPL1, CENPF, NDC80, CDC20, SPAG5, MKI67, STMN1, NUSAP1, KIFC1, TTK, KIF2C, KIF15, BUB1, BUB1B, RRM2, MCM2, PLK1, KIF4A

Column: 12917_2025_Article_5103.nxml-Table_3-enrichment_Score
Genes (27): NCAPG, TOP2A, KIF23, BUB1, ECT2, KIF2C, RACGAP1, TPX2, KIF20A, KIFC1, ESPL1, SPAG5, MKI67, MCM3, PLK1, BUB1B, NDC80, MCM2, KNTC1, CDCA2, ASPM, KIF11, UBE2C, TTK, CDC20, NUSAP1, KIF15

Column: 12917_2025_Article_5103.nxml-Table_3-NES
Genes (28): CDCA2, ASPM, ESPL1, CLSPN, KIF4A, MCM2, STMN1, TPX2, PLK1, KIF15, KIF23, KNL1, PRC1, RACGAP1, BUB1, NUSAP1, CDC20, KIF20A, NDC80, KNTC1, DLGAP5, KIF2C, KIF22, KIF11, BUB1B, ECT2, NCAPG, TTK

Column: 12917_2025_Article_5103.nxml-Table_3-pvalue
Genes (25): BUB1, KIF23, RRM2, CDC20, TTK, ECT2, KNTC1, KIF4A, NCAPG, STMN1, KIF2C, NUSAP1, KIF22, KIF15, RACGAP1, KIFC1, BUB1B, SPAG5, NDC80, TPX2, KIF20A, PLK1, KIF11, ESPL1, CDCA2

Column: 12917_2025_Article_5103.nxml-Table_3-p_adjust
Genes (26): NCAPG, ESPL1, NUSAP1, KIF22, NDC80, KIFC1, TTK, CLSPN, KNTC1, CDC20, KIF2C, ECT2, BUB1B, CDCA2, ASPM, STMN1, TPX2, PLK1, BUB1, RACGAP1, MCM2, MKI67, FSCN1, KIF11, KIF23, KIF4A

Column: 12917_2025_Article_5103.nxml-Table_3-Genes
Genes (31): NUSAP1, BUB1B, SMC4, KNTC1, CCNF, CENPT, TOP2A, CDC20, PLK1, KIF2C, ANLN, KIF4A, BUB1, KIF15, KIF20A, ESPL1, MCM3, KIF23, NDC80, ECT2, KIF22, TPX2, NCAPG, RACGAP1, MCM2, ERCC6L, KIFC1, CDCA8, KIF11, STMN1, TTK

Column: 12917_2025_Article_5103.nxml-Table_3-Unnamed_7
Genes (31): KIF2C, KIF20A, TPX2, CDCA8, KNTC1, BUB1, CENPT, BUB1B, ESCO2, KIF4A, RACGAP1, NDC80, KIFC1, CDCA2, ECT2, NEK2, KIF22, ANLN, NUSAP1, CCNF, KIF11, CCNA2, TTK, CLSPN, MCM2, PLK1, KIF23, STMN1, ESPL1, KNL1, PRC1

Column: 12917_2025_Article_5103.nxml-Table_3-Unnamed_8
Genes (26): DLGAP5, ANLN, KIF20A, CENPF, SPAG5, ESCO2, RACGAP1, KIFC1, BUB1, KNTC1, KIF23, BUB1B, KIF15, NCAPG, NDC80, NEK2, NUSAP1, CDCA8, KIF2C, MCM3, TPX2, PLK1, CCNF, TTK, PBK, KIF22

Column: 12917_2025_Article_5103.nxml-Table_3-Unnamed_9
Genes (28): PLK1, ECT2, PBK, KIF22, CDCA2, KIF4A, ASPM, BUB1B, ESCO2, KIF20A, KIF2C, KIF23, KIF15, CCNF, DLGAP5, CENPF, ESPL1, CCNA2, KNL1, KNTC1, STMN1, RACGAP1, PRC1, NDC80, BUB1, UBE2C, NEK2, CLSPN

Column: 12917_2025_Article_5103.nxml-Table_3-Unnamed_10
Genes (28): NDC80, KIF20A, CENPF, BUB1B, BUB1, NEK2, KIF23, KNTC1, SPAG5, DLGAP5, CCNA2, MCM3, UBE2C, RACGAP1, TTK, CDCA2, PLK1, PRC1, ESCO2, CDCA8, CCNF, NUSAP1, CDC20, KIFC1, KIF22, KIF4A, NCAPG, KIF15

Column: 12917_2025_Article_5103.nxml-Table_3-Unnamed_11
Genes (10): CENPF, SPAG5, ASPM, CDCA8, CCNF, MKI67, DLGAP5, UBE2C, NEK2, TOP2A

Column: 12917_2025_Article_5103.nxml-Table_3-Unnamed_12
Genes (12): NEK2, CDCA3, MKI67, ASPM, UBE2C, TOP2A, CDC20, DLGAP5, PRC1, CCNF, CENPF, RRM2

Column: 12917_2025_Article_5103.nxml-Table_3-Unnamed_13
Genes (11): PRC1, CENPF, KIF11, DLGAP5, TOP2A, ESCO2, UBE2C, MKI67, CDC20, RRM2, SPAG5

Column: 12917_2025_Article_5103.nxml-Table_3-Unnamed_14
Genes (12): MKI67, KIF11, ASPM, RRM2, SPAG5, PRC1, NEK2, CDC20, UBE2C, DLGAP5, TOP2A, TPX2

Column: 12917_2025_Article_5103.nxml-Table_3-Unnamed_15
Genes (11): TPX2, CDCA3, TOP2A, ESPL1, RRM2, CDC20, MKI67, SPAG5, DLGAP5, PRC1, KNL1

Column: 12917_2025_5103_MOESM1_ESM.xlsx-Sheet1-Unnamed_1
Genes (214): MELK, ASPM, ESM1, DESI1, IGF2BP2, SLC38A12, CENPU, NUSAP1, PTGFR, CDC37L1, SLC9A7, NOCT, DIO2, COL4A1, KIF2C, ORC1, NMRK1, CBR4, BUB1B, TP53INP1, GRM8, EXO1, SLC25A47, CLDN8, PKMYT1, TUBB, RACGAP1, CDCA3, DOLK, DEFB1, TNNI3, MCM2, RGS13, SPAG5, KNTC1, FANCD2, SPAM1, STMN1, TAT, GPCPD1, CDH10, SLITRK3, RAD51, NCAPG2, EIF4A2, SETD4, B4GALNT1, MUC15, E2F8, GJA5, CDCA2, ESPL1, TTC29, ZFYVE21, CDCA5, HNRNPDL, PTH1R, NEURL1B, MAPK4, LMO1, TROAP, EPS8L1, KIF23, KIF20A, PON2, DTL, GRIA3, ELOVL1, GADD45G, NID2, CENPE, LUZP2, SGO1, MYBL2, CKAP5, MCM3, NR0B1, CLSPN, GDF10, NDC80, AGPAT3, PLOD1, KIF14, PRC1, CCDC102B, ARHGAP11A, SIAH2, TRIOBP, ORC6, CCNF, MAOA, KIF18B, NCAPD3, ACSS3, SLC26A3, RSPO3, EDNRB, KIF22, DNMT1, DNA2, CLIC3, PBK, KLRD1, TERB2, IL33, CENPA, IRF3, KNL1, ATP2A1, SORD, ESCO2, SACK1D, ITGA6, SHCBP1, CCNA2, TDO2, PCDH10, PRIMA1, RNLS, CDC20, AURKA, TOP2A, PLIN4, UBE2C, BUB1, G6PC1, NECAB3, MTFR2, CENPT, INCENP, CHRM2, ARSB, ZWINT, MCM5, NEK2, ANLN, PRODH2, TAPBP, KIF4A, MYBL1, COL21A1, KLF6, FABP4, FCER1A, TCIM, FSCN1, ATOSA, STRC, ANXA2, NCAPG, AK7, SMPD1, KNSTRN, TTK, ITGA11, GPSM2, SLC35G2, MS4A2, PLK1, CBR3, PAQR3, DEPDC1, BMP3, ZNF529, UHRF1, MKI67, ECT2, KIF11, CDADC1, DLGAP5, KLF15, SLC25A25, TPX2, CAMK1G, TTC39B, ANGPTL6, SCN4A, CDC6, CDCA8, CREM, ADSS1, SLX4, KIF15, ADAMTS4, APOA4, APOC3, CMA1, IQGAP3, CENPF, ERCC6L, KIFC1, AKAP8, TUBB6, AS3MT, PLK4, MCM6, SMC4, HORMAD2, DIAPH3, HJURP, RPH3AL, SMC2, GCSAML, WHAMM, TK1, RPN2, RRM2, FABP6, CDKN3, NCAPD2, CDKN2AIP, AGPAT1, APOA5, CDKN2C
